Source: Rummagene, which extracts columns of genes from supplementary tables. Genes are given as human symbols even where the study used another organism, and not in the table's order.

Genes (822): HLA-F ZNF205 TTYH1 RFX5 GDF11 ASCC1 CYP19A1 MYO1G GPATCH3 PPM1A GLYCTK NQO2 PALLD ZNRF3 CALML3 TANK ELP2 QTGAL SGCA BNIP3 RABL2A CLN8 RCAN3 LIN37 THEM5 ST3GAL6 LIMS3 B4GALT6 EPHX1 NTRK3 SOX2 ALKBH3 FAM161A CD247 PIGT TIPE3 LRRC75A CBLL2 KIF26B MYO3A SLC33A1 DHPS KHDC1 CHKA SOCS2 SENP1 DPH6 FSD2 ARIH2 CD84 SENP5 TMEM41B PRKD3 ANAPC16 FAM219B UPK3B GTSE1 PGP BCL2L12 SLC12A2 VDAC1 LYRM2 VPS33B RO60 WDR81 LNX1 WAC DDX53 RWDD1 TPCN2 CTAGE4 NUTM2A FGF13 FAM151A CNBD1 DNAJA4 ACBD5 ARHGEF7 WDR77 ADGRD1 GTF2E2 ZFTRAF1 APPBP2 PRKRA FBXW8 ARSJ SNAPIN EPHA1 PSPC1 PAPSS2 GRHL1 C1QBP OR2G3 RPAIN GOT1 CDON CCDC18 RAB1B TMEM161B EIF3J LHX1 WASHC1 PGM5 DENND6A PRPF39 CABLES1 CORO1A LRR1 ADAMTS9 UQCRB ATP2C2 LSAMP MTHFD1 GNAS ZNFX1 DNPEP SLC25A1 NTN5 PCDHA9 ACOT11 TEKT4 FDXR PSMD9 MSI1 MED8 DEFB1 FBXL13 RAB27B PNISR ZNF213 UBE2Z NEK8 MYO15A EDEM2 LIMD2 SERF1B TRPM7 ERCC6L2 MTA1 MEIS1 OR2G2 DPP3 MPC2 OSER1 DAAM2 TRNAU1AP EPM2A NFASC OSBPL10 TTC4 ARHGEF33 SPIN2A PRSS23 CERS6 CCDC66 OVOL1 BCLAF3 APOBEC3G ENTPD2 GABRP CD68 ANK2 BLOC1S2 CPVL KCNB2 SDK1 FAM194C GAD1 CDH13 RBL2 MMP25 REPIN1 CLK3 FANCL STPG3 SLC26A9 AHR KIF21B PCDHA7 PRDX6 CTXN2 PSMD7 CLEC4A GJA9 DLGAP1 PCED1B GPRC5D CHRM3 PIK3IP1 FBXO30 MCPH1 ATF5 TSPOAP1 LBX1 CTNNA1 PKP4 CFAP100 PCDHA8 NHS PITPNM2 COX7A2 DEMA1 LRRC37A3 GCSAML GHRL IRF3 CHRM1 P2RX6 ACCS RUNDC3A ELFN1 RAB30 OXCT1 RIPOR1 ATP5MC1 SPDYE3 PKNOX2 SLC3A2 UBAC2 MYCBP ZNF217 HOXA6 AKTIP SLC25A29 ANXA10 DMAC2L ZNF785 TCERG1L CYP11A1 HOXA3 CRTAC1 PTGER3 OR2A7 CATSPERB ZFHX3 FMR1 EIPR1 GALNT10 TAS2R41 NPEPL1 ITGAL USP27X SARNP DCTN1 TGIF2 GSTK1 PLCL2 SYT9 ADARB2 CABP7 NUBP2 UVRAG TXLNB RBM38 RFX3 WDR91 MALSU1 LHFPL3 GCSH SLC30A4 MEF2C MTHFD2 ITGB3BP UBE2L3 IPO9 ZC3H6 KRT13 IL17RC HCFC1 MYH11 PDE7B EVX1 NR3C2 CCDC85A ARL5B HLCS MUC20 MAPK8IP3 PGAP6 NINJ2 TOX MAP3K9 EIF4E ADPGK ABHD3 REL NUDT16 CHID1 GNB5 ATF2 ZNF608 RAD1 ZNF629 TSPY4 CDK2AP1 CSGALNACT1 SNAPC2 SATB2 CAV1 NDUFAF5 MAZ LARGE1 MAPKAPK5 ZNF440 DPYD RAB4B CDC123 TRPM5 ZBTB37 BZW2 NCBP2 PPFIA2 SNTG2 RNF144A CDX1 FNBP1 COQ9 ARHGAP44 PEDS1-UBE2V1 VRK2 SPDYE1 MDM2 VPS26C BCL7C ARHGAP15 NFIB RIPOR2 LLGL2 HIKESHI DDX6 KCNE3 ZDHHC4 SHPRH ACTBL2 ARHGDIA TIMM23 PBX4 NUP107 CHEK1 PARP2 PRLR UBL7 HNF1A NUP62 ZMYND10 C4A PAX5 ILF2 GRHL3 DENND3 AHNAK DEXI PDYN LUZP1 SVIL GAREM1 CD27 WDR11 SHANK2 NRG3 NRM GNPDA2 BDKRB2 ANKRD42 TMEM132D TRIM39 SLC35E2B CAMTA2 TPT1 TMCO6 ENTPD1 ZSWIM8 ZNHIT2 IL4I1 GLOD4 ZNF219 SMG6 THY1 TAS2R60 TTN FBXL22 AGAP1 CXCL1 LRCH1 TRIM7 ZFAND1 TEAD1 EMC9 MROH7 KANSL1 ADAM15 AOAH ATP1B3 CCDC59 LOXL1 CDC27 NTM PSMB8 MYLK ZBED5 DMRTC1B HOXD1 SLC28A3 RNF43 ITGA9 KMT2E KPNA3 PCDH9 PATZ1 LYLDT1 ABCA3 CBLL1 GRIN2A CSTF3 PRDM15 DPM1 ZNF688 ARHGEF5 CRISPLD2 MEIS2 C15orf40 NDUFAF6 SNCAIP INO80D MDC1 RHOQ OR2A1 IDI2 METTL23 PARD6G RHOBTB3 APH1A EIF2AK3 MYO5A CEL ASMTL ANKRD6 CXorf65 DHRS1 ADORA1 CAPN15 WDR83 TMEM139 MAMDC2 VPS13A CLEC2B BPTF SLC25A39 CROT CCT6B SEPTIN3 SIRT5 DTX2 CLCN6 NFE2L1 IQCH CTTNBP2NL NAF1 RORA ADNP NUP88 CACNB1 PMEPA1 TUB UVSSA PCOLCE MICAL3 OSTM1 SAP30L APOM EIF4ENIF1 SCAND3 ENY2 GALNT8 OTUD6B LPIN1 JUP FMC1-LUC7L2 SLC38A9 BAZ2B ACACB MICOS10-NBL1 CFAP418 ARHGAP26 PELI3 AMOTL2 PHC3 INPP5B MARCHF10 SMC5 PEF1 PCGF3 REP15 ZNF862 BBOX1 ERMAP GLRX5 COL4A3 SLC6A17 SKIDA1 RNF138 SUPT4H1 ATF7IP2 ITPKB EXOSC10 AEBP2 COG7 AKT1 DOT1L GOLGA7B CHST9 CFAP91 SOX6 ZBED3 MYCN RGL4 ALDH1L1 NMNAT3 AGPAT4 UBE2R2 USP38 AQP4 KRABD2 SMO ZNF230 RABGGTA MAGI2 SCAMP5 EPCAM RNF26 DARS1 NPPA CNOT2 XXYLT1 MICOS10 PLCXD2 LRRC59 BLTP2 MARCHF4 GUCY2C CACYBP RCN1 AP1AR SMN2 C4B USP3 RPS12 PLEKHA2 CFAP70 ITFG2 NEDD9 PARP11 SNAP25 PCDHA2 KRABD5 PIEZO1 SLC15A4 DYNLRB2 FBXO24 SCUBE1 IDH3G SMCHD1 NARS2 SACK1A PIN4 SLIT3 ZEB1 KLRG1 FKBP1A PLIN2 CHL1 ZMYM4 HERPUD2 FLVCR1 MPPED2 UBE2V1 LSM3 TICAM2 MBOAT1 FGF12 CREBZF ZNF337 SERPINB9 TNFRSF10A ATF7IP ZNF423 GBGT1 BTG2 MED4 PRDM6 IDI1 C5orf34 SERF1A MARCO EYA4 PTPRG LYRM4 PCDHA10 NFU1 TMC5 MORC3 C12orf75 METTL8 TXNDC12 MYO3B RYR3 ATP2A1 PPFIA1 EPB41L3 JAKMIP3 SLC13A4 ARRB2 TMEM18 ADAD2 WWTR1 MALRD1 WARS2 HHIP PDE5A CD6 APOL3 CLEC2D GPC6 KIFC1 HOXB5 PLBD1 MYO5C SLC4A9 GAPVD1 ATP2B1 HAPSTR1 EI24 MOSMO ACTN1 DLG5 P2RX7 FAM111A CCDC32 MRGPRF RPS9 PAQR5 RIMS4 PRMT8 UBQLN1 SSR4 EYS PCDHA5 ANKRD34C KCNK15 MATN1 TMEM63A TRPM2 POLR2C FAM20A RPP40 POLG KIF20B INPP5A NCMAP LMCD1 DNMT3L IL32 DNAJC19 H2AZ1 KLRD1 MACC1 CDK2 DCAF17 RABL2B TRIM73 ZNF407 NPSR1 KLC1 GALNT2 TAPT1 CASTOR2 NEK11 NKAIN3 SDCBP2 LPIN2 FKBP14 RBM46 COX11 PCDHA6 PPT2 TIMM23B KCNQ1 PAN3 EGLN2 KTI12 PRKCZ PORCN TPBGL SH3RF1 LGR5 TIPARP SMN1 CCN5 TMED7 MYL9 POU5F1B FKBP4 XKR6 OR2A42 TENM2 TMCC2 BTG1 SLC26A4 GINS4 CHAC1 MCMDC2 C15orf61 PPP1R3G ALDH1A2 EPB41L4A P2RX4 MYL12A CA11 CEP170 HDHD5 MCHR2 NABP1 PCMT1 TAP1 NPIPB3 USP7 TRHDE ARHGEF26 AGBL1 NARF PEX5 ST3GAL3 IKBKB MAPKBP1 OS9 TCP11L1 NUDT14 LIPA CCND3 FZD10 CXCL14 SUN2 SETD5 NAV1 PAIP2B DLG1 HOXB6 STEAP3 PFKM PLCE1 GOSR2 CRHR1 PDPK1 PCDHA3 PCDHA1 CTNS DLST ASAH1 PDCD4 PCDHA4 SFT2D1 INTS12 KCNMA1 ALKBH5 CARD19 FOXN3 TRIM17 NDUFA2 USP12 CA5A STARD13 C14orf93 SEC62 UNC5B ZSCAN30 PCBP1 KIRREL3 KDM1A NANP CD48 METTL25 CST6 BDNF CKMT2 TASOR GPR176 USP22 NSUN4 ZFTA PAK1 ATXN3 DHRS4 NOX5 BAG6 BMP8A SLC24A5 GABPB1 ARHGEF28 TOM1L1 TLR5 RAB3C FCRL3 DLGAP4 NDP PRKAB2 UXT TMED7-TICAM2 MTOR TMEM202 KDM8 ATP2B4 RIMBP2 PLD5 XRRA1 AAMDC BCDIN3D HEBP1 N4BP2L2 LUC7L2 ITGAD MKLN1 THOC7
Column: pone.0150628.s005.xlsx-HighExpo_lncRNAs_nearby_mRNAs-Associated_gene_name
Caption: with differentially expressed nearby coding genes (distance <300 kb) in MWCNT-exposed workers (S1 & **S4**)  The comprehensive list of all significantly dysregulated lncRNAs and their nearby coding genes (p-value<0.05, fold-change>±1.5) in the MWCNT high exposure group.The nearby coding genes identified based on their positional relationship to lncRNAs includes bidirectional, exon sense-overlapping, intergenic, intro sense-overlapping, intronic antisense and natural antisense relationships.(XLSX)  Click here for additional data file

Genes (744): NAF1 EIF2B3 ITGA2 STOX1 SPRR4 SERF1B ABHD15 RASA4 LCE1D ZNF37A ZNF80 SNAPC3 RNASE4 KIF3A CCDC124 RPS24 SPAM1 PIM2 TNS2 ACAD11 FAM194C EID3 MAD2L1 VPS50 KLRC3 ZAN HSD11B2 FAM229B WIPI2 DYNLT2B CAMSAP1 CETN3 HS3ST1 SRPK3 ZNF239 RABGAP1 C11orf21 MRPS11 TRMT9B MOCS3 NUDT5 LARP1B CCNC RNF186 GLDC GABRG2 VCAM1 SH2B2 COPS5 ITGB3BP IFT27 BBOF1 PLEKHG1 SAP18 CLDN4 CYB5R3 IRF2BP1 HSD17B14 TRPM6 TSTD1 ANKRD44 BOLA2 PHF10 SPAG4 SNRPD2 LTBP3 TMEM81 PDCD2L CPT1A RPAIN SLC25A17 DRP2 DMXL1 TAF1D RNASEH2B FASTKD2 FGD5 HAUS3 NR2C1 PLD3 TAOK1 LTA TUBG1 P2RY12 KRTAP6-3 RLN2 PGM1 AP4S1 CHST12 SLC24A5 PUS3 TRAPPC6B BOLA3 EBP OCIAD2 ERMARD KATNA1 TMEM38B MYH14 FAM162A VPS26C CACYBP APEH ZFAND1 MTRF1 MFAP4 PIGX PAH MUC1 EDNRA IER5 SPNS3 PPARGC1B FCRL2 HPGD HNRNPCL1 MRPS35 GLE1 TLNRD1 PABIR2 BCCIP EPM2AIP1 PDCD6IP NSMCE3 LRTOMT PCDHA10 JOSD1 TIMM21 TFDP2 PLK5 FBXO31 MORF4L1 ZNF782 SIKE1 XPA COG2 MEF2C CHN2 PSG4 PTPRR BCOR GPRASP1 FAM76A PPP2R2B RAB27B VAMP1 ASB12 VPS13A CUEDC2 KRTAP10-6 MMP25 ATXN7L3 ASTN2 HES7 NSD3 KAZN GRAP2 C16orf86 HLA-C CSF2 TPM1 OR51B6 PLEC LYPD8 IRAG1 RBM7 CCDC166 COL27A1 CNPY2 ATP5IF1 HACD2 MYL9 PKN3 PYCR2 ZNF250 FKBP10 TMEM267 KLK12 CNST IFT70A GON4L HRH2 LAG3 TUBB PARP9 TPM3 PDHB CYP11B1 CAMK1D PPFIA4 FANCD2 RORC MPRIP MYCN CGRRF1 ZGLP1 SYNE3 ZNF442 NKX2-5 ARHGAP42 AGBL1 RRM2B DDX18 ANKRD37 IGFL3 MTMR9 PHF19 FKBP11 FOXR1 ZMAT4 ARL5A KLHL5 NAP1L1 AUTS2 MYBL2 TOMM5 ZSCAN10 BUB3 SCFD1 DPP4 INKA2 TAS2R1 FIRRM EGFLAM GSTT1 SAFB MXRA7 DDX55 ANG ZNF273 CILP2 SRSF10 ZNF675 RNF43 ZBTB1 BTBD9 OR1J4 PARP10 GPALPP1 BUD13 FGFR1OP2 DDOST RAD50 PDE1B ST7L MRPL47 MAP4K4 CNOT4 MICU1 NMNAT3 CCND1 CEP76 GLTPD2 SIRT5 PCDH9 HOGA1 MRPL39 CD276 SPHKAP TMEM65 CASR ZNF747 NIBAN3 PDGFB CISD3 PNPO MCPH1 MAN1A2 CTTN SCO2 NUP50 DNAAF4 C1orf74 MRGPRX3 CEP290 MARCHF6 PRIM1 PGAP6 CNTRL ERAP2 LDB1 HAX1 GCOM1 ZNF470 CHFR OPRM1 VPS72 H2AC17 ACYP1 HPGDS PA2G4 PDE7B COA4 JADE1 OR52N4 IFT57 CFAP221 CA5B GLUD2 PMS1 JRK RNFT2 ATP6V1E2 PDCD2 SH3YL1 SFXN1 PATE3 DIP2A GPR174 TTR TCTN1 COG1 DNAJB14 OR7C2 COX11 NRBP1 DRC2 SPINT3 SERPINH1 ALDH3A2 CCL25 ATAT1 TRAPPC12 CXXC5 TRIM65 FAM13A ZUP1 TMC5 PIGF PRAMEF5 ULBP2 TIGD7 CELSR1 PWP1 NUP88 CYSLTR1 RMP64 ERLIN2 GALNS CITED1 CD1E KLRC4 ATXN7L3B SGCE DYNC2LI1 RPP14 DSC2 PLAGL1 OR8G5 HJV SATB2 IGFALS RPL3 GAGE12C ADSS2 P2RY10 NDUFAF5 PSMG4 TMEM14A ZNF75D PEX2 PNMA1 INPP4B FBL RBM15 DMD TCEAL9 PRR23C RRP15 LGALS2 MAGEC2 KLF3 NYX ATE1 AADACL3 BBS7 FBXO48 DAZ1 FANCF VIL1 NTPCR EDC4 IFT25 SLC39A14 EIF5A2 TNS1 HMGN5 UBE2T GZMK HGD TMEM187 KLRD1 RPL23A PNPLA4 ZNF138 GOLGA8A HNRNPA0 MAF DGKI ARHGEF28 PM20D1 KCNIP2 LRRC39 RHOXF1 VIRMA ZFR2 PORCN DNAH17 TTC12 SNX16 ISL1 TRMT10C MAP4 IER3IP1 SPACA3 HADH THYN1 GFRA2 CYLC2 HIBCH ATF2 CSDE1 RSPH9 TMEM101 KRTAP4-7 EXOSC8 DNAJC18 GRIN3A GABRG1 ARMCX5 POLR3C NMD3 TRPV4 ATAD5 NELL2 EML4 MZT1 PSG6 TMPRSS9 CADM2 XCL2 PPP2R5C SPRR2A RPP30 ENPP2 SULT2B1 MARF1 CIMIP1 JAZF1 TFRC ANKRD65 VEPH1 EED RNF222 GYG2 GGA2 RGS6 ADGRG2 MRPL11 ODF2L SMAD5 ASIC3 BCL7A TRPT1 MRFAP1 ZNF485 TFF1 ARID5A DSG4 NGDN CA2 TEDDM1 RIBC1 SNRPN FTH1 TFB1M TRIM49D1 TRIM10 CCL3L3 RAD17 ASB13 MOB3B DENR RAP1GDS1 FPR1 POLR1C USP13 DLEC1 RANBP1 SPEF2 CCNB1 MAGOH CLEC2D STAT4 SCN4B LIMA1 PTPN20 MAGEA9 NOX1 BAG6 IZUMO1R SPAG8 IST1 CASZ1 ZFYVE28 RGS3 CRYM JHY KLRC1 LMF2 METTL3 RAI14 IKZF1 ZNF528 CD209 BLOC1S4 TBC1D19 AAAS YAE1 SPATA46 FRA10AC1 C15orf40 STAP1 SPATA31C1 RPL22 PLEKHG4B MFAP3 CXCL3 PYROXD2 BORA RPL39L NANOGNB DEPDC5 SORBS2 SLC22A6 GEMIN2 CEP85L ARHGEF9 TNFRSF19 SUGP2 CCDC80 ADD2 C5orf63 SCNN1D RNF212 CHORDC1 IQCH CMPK1 NUTM2A CD33 WDR4 ARHGAP25 NUS1 NSUN5 KCNK17 ELOVL5 GNG7 HPS5 DUSP10 XRRA1 NAA35 CRK RAD51C TMEM132A RBBP6 TMEM255A PCSK6 GPR15 SMN2 ARHGEF12 RABL3 IFT38 AP2A1 BMP7 DNMT3A FZD6 SPRR2D NME1 AFAP1L2 BIVM SIK3 CPM RCOR3 BEX5 WDR49 CGB1 NME7 SH2D2A FDX1 LMX1B MUC4 EIF3C SLC26A6 SNAPC1 THAP10 ACER1 FCGRT SLC16A11 ARMCX2 FGFBP2 SNRPD3 TIPRL THAP11 SLC39A4 SCCPDH H3C10 ZNF324B ZNF677 SH2D1A ZNF226 CS RABL2A CSF2RA ANKFY1 GNRH1 BET1 NEDD9 RPL37 FIGNL1 ERCC2 TARM1 LMBR1L ATG16L1 LPP PRSS56 TRMT5 FLAD1 PLPP5 FKBP3 C8orf76 GRHL3 ACP1 POLDIP3 AFMID UTY YTHDF2 GUCY1A1 CPE VWA8 AMPD1 CES4A EEF1AKMT2 LEAP2 KIF2A LAMTOR4 ZNF404 GOLGA8B TRIM49B ARMC10 IGIP ADSL RPL26 MDFIC TJAP1 CSTF1 METTL17 EXOSC9 DDX17 ITGB1BP1 SMCO4 AP1M1 TMEM161B ITGB3 RELL1 SCRIB WASHC3 C1QBP MAPKBP1 SLC10A7 HAUS1 L3HYPDH ZNF596 EIF5AL1 ZNF132 BPNT1 CCL4 PRSS21 CFAP97 PDLIM1 MXRA8 MAP4K5 SGO1 PTPRA CDKL3 CATSPER2 MAGOHB PFKFB3 FBXL7 IL31RA PLAAT5 KBTBD3 TBC1D2B MAVS KRTCAP3 FBXL18 ZNF160 UQCRB DLG1 SUMO1 ACOT7 FAM185A ULBP1 UNG HPR SDHC ASNSD1 ANKS1B RHBDD3 MYBBP1A ARHGEF38 H4C1 FABP5 ZNF561 DHX29 C15orf61 NIT2 C2 TIGD2 FBXW4 TASP1 ABHD17B PANX1 RACK1 EXOC4 CCDC83 MFAP3L TIGIT ACKR1 CHML ACSM4 DNAJC10 C17orf100 SLC16A6 MRPS27 CPEB2 MMP28 FAM3B GLS ATL2 CCDC34 ZNF480 CTF1 PYHIN1 ADH5
Column: pone.0150628.s011.xlsx-Table-S2_DEGs_MWCNT_vs_CTRL-GeneSymbol
Caption: from MWCNT exposed group to show differential expression compared with samples from non-exposed group (**S5 Table**)  Whole blood mRNA expression profiles in humans exposed to MWCNT.Differentially expressed mRNAs in the blood samples of workers non-exposed and exposed to MWCNTs. (FC ≥ 1.5; P<0.05).(XLSX)  Click here for additional data file

Genes (2420): MRPL53 GLTPD2 WDR5 CT45A6 C8orf76 ZBTB44 CCDC167 SPATC1L PPBP SSR4 AMBRA1 FMO5 MYLIP CTTN IRF7 KBTBD3 KLRC4 RNF220 ANKS1B OXA1L MTMR11 PCDHA10 HBE1 NENF TXN2 CDK20 DNPH1 LNX1 SUPT3H MROH8 CASZ1 ZNF782 C15orf61 MRPL11 NF2 CIAO2A UCHL5 MSI1 KPNA4 DCTN1 ORC4 USP48 GALNT5 LDLRAD4 PSMG4 SAFB CHURC1 COX14 IRX5 EXOSC8 LRRC45 HS3ST1 DUSP23 HOXB7 KRTAP5-11 EIF1AX ZNF138 IGF2BP1 EVI2A PIGV HPSE NDUFV3 LIF FAM133B SLC13A3 ISL1 PAX1 PEPD CNST BANF2 VSIG4 SLC44A3 IFT38 SH2D1A SCG2 B4GALT4 IST1 ARHGAP8 NOVA2 HMG20B METTL2B DENR KLHL29 IFT46 ZNF281 SNRPF HOGA1 SPIN1 TMEM151B NUDT19 SUSD5 ZNF768 NMI VPS50 PLIN2 CEP290 GLIS3 JAKMIP1 GPRASP1 ZNF514 SLC12A4 MDP1 NDUFB2 NDUFA12 ZNF468 MSANTD3 GSTM2 KRT19 NPC2 KASH5 PCDH9 CDKL3 RAB27B ZNF470 KLHL7 MS4A6A COPS5 RPL26 VASN FNDC11 TPMT GRIK2 TMEM255A TRIM5 EIF4EBP2 KCNQ2 MAD2L1 ARHGEF10 RRH AGAP1 SYNGR2 PRR23C BRCA2 GBP2 NXPH4 DNAH12 NANOGNB BOLA3 HINT1 MEDAG DERL3 SRGAP2 OR1N1 MYNN TRPC4AP TSNARE1 HLX GABBR1 GNG5 PRADC1 UQCRH ABCF2 TAB3 SLC39A14 ST6GALNAC4 TNFRSF19 EPB41L4B DNAJC12 PANX1 SCML4 CELSR1 PDS5A ZC2HC1A RABGGTB TSPAN3 RPS17 LNP1 SUB1 LHX1 ICA1 DEK HIBCH OTUD6A DLEC1 CCR10 PLAGL1 TSLP CEP85L PITPNC1 S100A11 FKBP3 FANCD2 RBX1 NGDN CCDC82 LXN SAMSN1 PACRGL NHS TMEM187 KIF5A UBC PURB LRRC73 GFRAL ZNHIT3 AVPI1 IFT25 CNOT4 SPRR4 CTTNBP2 RPS3 TBXA2R ATP5MJ MCL1 NYX RIOK2 GGTLC2 PCDHA12 TFDP2 EMC7 ITGB3 TEDC1 PSMA2 MAPKBP1 SEMA3D GGNBP2 PPFIA4 EPB41 TRAF3IP3 ARID4A H3C10 ASB13 BCL7A CR1 ARHGAP15 UBE2T SMDT1 GHITM WDR74 ERG28 CD47 UBXN11 GPR37L1 EMC3 ANKHD1-EIF4EBP3 FN1 SRM HOXA11 MCCD1 GDA PIGQ AMMECR1 KIF3C ZNF581 AMY1A GCGR SP3 RPL37 ZNF589 CNOT7 C16orf86 RBMY1B GIMAP2 SLC16A11 GNRH1 HOXC8 MXRA8 EID3 ZFR USP7 ORC2 AMPD1 TP63 VPREB3 NPAS3 AMBN ARAP1 RMC1 ENDOG KLRC3 PQBP1 POLR3B RPS3A EIF5 VCF1 MIF GTF2B RHBDD3 RNF38 POP5 SLC4A1AP ICA1L BZW1 PRIM1 DPYSL4 GTPBP4 APAF1 FRG2 SH3PXD2A SPAG8 ARHGAP35 IL16 RGCC CETN3 MIEF2 SPATA9 LDLR RPL37A POMC UNG TATDN3 RPS27A ZSWIM8 EEF1A1 LMF2 ASNSD1 GYG2 IMPDH2 AP3D1 ELK1 KIF3A DNASE1L1 DYTN PPIL2 AMN TPK1 TMEM202 ISG15 NCKIPSD BSPH1 CAMSAP1 TBC1D30 STIMATE GSTM4 SUMO2 SLC6A5 SLC35G5 ZMAT4 DCK NUP50 DMRTA2 GAMT NDUFB5 PGAM5 ZNF596 SERPINH1 TFPI FAM162A LCE1A RASGEF1A FRMD4A SARAF CNBP H2AZ2 HLA-F FASTKD5 MICU1 SIRT5 ANKRD53 MRPS27 COL5A3 COLGALT2 ARMC10 SECTM1 EIF3G RNMT MYBBP1A SPRR2A TBC1D5 ZNF839 DOCK11 MRPL44 ZNF652 RNASEH2B COA4 HBG2 SLC60A2 CDK18 MBP ROR1 BBS2 TRPV6 ELOVL3 GTF2IRD2B SNAPC1 CKLF RPP30 OR1J4 SEZ6L2 RDH11 WLS ATRX ICAM2 GPR139 KCNIP2 TRIM17 NDUFA8 RBM7 RNF41 METTL4 RHD ZDHHC3 VSIG2 CES3 PMS1 RAB40AL IKBKE RHCE PHACTR2 CDV3 ZNF75D CDRT15L2 CST9 ATPAF1 SGCE ZBTB14 ZFHX4 LRRTM4 AP4S1 VGF SDHC PIP5K1C ERLIN1 CDH24 ALKAL1 DNAJC15 UQCR10 CSN2 CYLC2 ABHD15 MTFR1L EBP PTPRE CTF1 GPALPP1 ARHGEF10L OLR1 MTPAP KCNK17 PPFIA2 CDK4 FMN2 MISP JOSD1 GON4L STAB1 ZNF350 SMTN RIBC1 RORA IQCH GABRG2 PRKCZ MAGEB18 SNCA POLR3C LLGL2 MAGOH RBIS VAMP1 TJAP1 HNRNPC MAP4K5 CCL4 MCTS1 PRPS1 LMBR1L C7orf25 PCDHGB7 CCNB1 OR10R2 MAPK9 CARNS1 OCIAD2 CDRT15 PGM1 SPATA24 NDUFS5 MAN1B1 DRD2 KLHDC9 USP31 ZDHHC2 YWHAH DNAJC19 DGUOK TNRC6B SPATA31A5 TAS2R1 OR2F1 GTF2H5 NHLRC2 SLC30A8 CEACAM18 DNHD1 ZFYVE27 ZBTB1 RNFT2 GABRG1 AFG1L COPS9 FASTKD2 BEST3 FHDC1 PGP IL6 IZUMO1R CD58 ZFP64 MAP2K4 GCOM1 TASP1 CD22 BIN1 TPM1 CNN1 ACBD5 C1orf74 PLSCR2 RETNLB GNAI2 CAPN14 HNRNPUL1 IGFBP7 TLE2 MSH5 MOV10L1 SMN1 CREB3L2 GRHL3 H4C1 SBK3 SIPA1 LAIR2 PIEZO2 LEPROTL1 VSX1 LSM10 DYNC2I1 RELL1 F8A1 CPSF6 IFNAR2 ACKR1 TRIM49D1 RABGAP1 DUT COX15 ATP11C CPT1B ELMOD2 SYNCRIP SEC61A2 C1QL2 MAP7D2 FOLH1 GGA2 COX11 C19orf12 SNX16 KAT8 NRDE2 BOLA1 NAA35 NEIL3 UPP2 PPA2 MMADHC PBX3 ATP5MF NDUFAF5 CPNE3 NOL6 TRAPPC2 TRIM24 ZFAND1 EXT2 NECAB2 HAND2 RAP1GDS1 ZNF561 SLC10A7 YIF1B HSD11B1 TRIM71 GPR15 SLC41A1 RRP15 NFIB DRC2 BET1 SMCO4 FAM228A ATOSA MXD3 BTN3A1 KLHL24 LPP CUL4A N4BP2L1 CA5B KRTAP6-3 COPS4 IGFALS ADPRM PIK3R3 ROBO4 PTMA MOB3B JCAD ANKHD1 NUP88 NPM1 KXD1 ANKRD50 MAP3K4 MAGIX CPEB1 MOCS3 KRTAP4-7 STAU1 BSG GALNTL6 PDCD2 RPLP1 PPP1R8 CITED1 NFAT5 CEP76 TNFSF14 KRR1 RUFY2 RIPPLY1 CST7 HSPE1 TEDDM1 RC3H2 DYNLT2B OAS1 CALCA BHLHA15 FBXO7 IRAK1BP1 FZD6 SIGLEC10 ACP6 RFX5 GGA3 CCDC18 ATP5F1E LNPEP ZNF587 MYH14 HK3 ABCB9 USP9X CCND3 RPP14 HRH2 CORO7 ITGA2 ZC2HC1C CPM BTBD1 DMD STAG2 LRRC38 PEX2 NAA38 C3AR1 BTN3A2 ZNF677 DYNC1LI1 RIF1 ISG20 CHML MOSMO BORCS7 STX12 PSMB4 ARHGEF38 THYN1 BTC GCLC COG2 FBXW7 MEA1 MFAP4 TLE4 SP140 PLEKHG5 RGS6 SYT8 FGFBP2 MSH6 ADGRG2 RPS16 S100PBP HNRNPDL RPS5 SLA2 HGF TLN1 NR1I3 KCNJ10 GOLGA8B SNAPC3 TIMM21 SPATA20 ACBD3 RPAP1 XPNPEP2 CSMD2 TMEM14A AOPEP C15orf40 LTBP3 ULBP2 PTGIR LGALS3 LRTOMT MTHFD1 OR8G5 ANKRD44 CSTF3 CDKL2 NPTX1 ALG11 EML4 TOMM7 DIAPH2 PRKD3 GML RPL21 CLEC2B TBC1D19 FOXP2 CGB1 RGS3 NTPCR GPN1 DDX5 MAP4K4 ZFYVE21 ATP6V0A1 ANXA8 GAD2 DNAJC9 PLEKHJ1 APEH ZNF239 TMEM161B GNGT2 GRM4 RPAIN PTPN9 SLC2A5 CYP4B1 KLK12 TAOK2 XRCC5 GLS RANBP1 ZNF674 COMTD1 SRP9 HSPA8 SUGT1 SIT1 PRDX6 VPS35 HSD11B2 DDX11 SYNJ1 ADORA1 IFIT3 QPRT SIGIRR TMEM258 NIT2 PRB4 MCF2L2 EIF4E2 IGSF1 TAAR8 GUCY1A1 TACC2 SMNDC1 CDC14A SYS1 CYB5R3 HTATIP2 TENM2 PPARD WDR49 SPON2 ADARB2 NCAPH2 MORN2 RABL2A CCDC166 VPS26C SH2D6 MIGA1 TMEM254 ATP2C1 MAPK3 PRAMEF5 DHRS9 PRKAG3 USP26 PCED1B OARD1 BEX5 USP28 AP1B1 CFLAR ACO1 KLHL13 PAK1 PIP4P2 TARM1 ODF2 ATP5MC3 SEC23A CLEC2D TTC21B MARK2 C11orf58 RHBDD1 FDX1 CYP11B2 SNAP47 MARCHF3 DECR2 AAAS RTCA PHEX GADD45G PDCD6IP STOML3 FAM76A POLR1C AGXT2 XRRA1 PTGS1 CADPS2 PIGF ACAD11 FANCF GPR52 LMAN1L MMRN1 PTP4A2 RPS13 ETHE1 CRIPT MED19 CBFB OR4D6 GPRASP2 NFKBIL1 SFXN1 SEMA6D AFMID MRE11 ACSM3 IGLL1 IRAG1 MAGEA9 SEMA6C HAMP C2 TTYH3 ACVRL1 POLDIP3 ZFYVE28 SUPT20H HLA-DPB1 PPP4R3B TMEM192 PSMD8 ZNF709 TSC22D1 NOS1AP TNFSF4 ERG ESM1 SNRPD2 DNMT3A ASZ1 GPR4 GPX3 UBD ABL2 C8orf33 HOXA9 CKMT1A ATP6V1G1 DUOXA2 LMLN ADRA1A CDC26 RPS18 ITM2C UBE2A CLEC11A TCOF1 LAMTOR4 NRG1 ABCA2 UTY CA2 EMC8 GRIA2 RPL34 RUFY3 ZUP1 SLAMF8 CLEC12B FGFR1OP2 CD209 TNS2 PEF1 ZNRD2 PHAF1 RAB6C VGLL4 SFT2D2 LY6K PITX3 FES DEPDC5 SIN3B COL2A1 TAF9 RAB11FIP3 RUNX3 AADACL3 ASB11 EDA2R MCF2 ARL5A TPM3 RPL35A RNASEH1 LSM5 SLC2A3 ZFR2 SLC38A3 CPEB2 DCAF16 ZNF700 ESCO1 DMTN GNG7 SPHK1 TMEM18 CACNA1G BUD13 RANGRF ARMCX2 GPR62 YAF2 USP13 RXFP2 PCDHB15 CREB3L3 ECHS1 MRPL24 BCCIP HDAC8 EED OR51B6 RPS4X TFG CACNB2 PLA2G4E CER1 EIF1AY NFIC TCEAL9 RBBP4 COL27A1 SEC13 DPCD ALDH3B1 ETNK1 GJA5 SKA2 GHRL TM9SF1 SCN3A EXOSC1 SH3BGRL2 SAT1 HNRNPF TMLHE STX8 BORCS8 CALN1 KDM4C SSB MRPS35 FAM170A SUMO1 HFE ABCG1 NRTN ASF1A TFF1 EIF3H TSPAN17 MED31 IREB2 SYNE3 ASB12 MRPL45 CCDC15 HMGCL GABBR2 UCHL1 LIMS1 HLA-G NEDD1 PDE10A PEX3 RAD1 SMAD6 HES6 NDUFB6 RPL31 PPA1 GLUD2 OSBPL3 RPS20 VPS13A ANXA1 EBF3 RFESD ATP5MK CC2D2A DIDO1 PTPN2 UBL5 KBTBD6 CASP9 CDK10 SPATA31C1 SCRIB FXYD3 PRKX RPS4Y1 OS9 HPS1 PLGRKT GARNL3 FBXO3 SPHKAP TAOK1 RNF186 ERCC2 AP1AR OR2A14 ZNF512 MGST2 OXT GNG11 FOXN3 PLPP5 MYO7A MARK3 RNLS SMN2 PITPNM1 KITLG TMEM88 PLCL2 PPP2R2B SPPL2A PRKAR2B ZNF708 ATXN7L3B HLA-DRA SLC24A3 FANCE OR2S2 BAHD1 ZNF277 SDSL LIMS2 PARP9 RPL22 PPIL3 NMT1 ABLIM2 ARHGEF12 LARP1B TBX5 FCRLA HMGCS1 VTN TRAPPC9 TUBG1 NHLRC3 LRP11 TPRN FBXO15 MPZL1 MFAP5 TXNDC9 TMEM50B RPL39 ATP5PD MMP25 OR2B2 ZNF268 PLAGL2 L3MBTL2 SCFD1 PCGF5 NCEH1 DAZ1 ASTN2 SAMD3 CDK11A GOSR2 PSMD11 LARP4 COBL CRTC3 BDKRB2 CDH13 HAX1 EWSR1 TMEM14C ZNF160 VIRMA RPL7 ZNF442 RNF121 ACSL4 ESYT1 NPNT DDX18 RIBC2 AKIRIN2 HDAC10 SPRY4 RPL27A PPIB IQCE MRPL57 POM121L12 ZNF250 CHIA KLRG2 PM20D1 GCH1 UBE2F DPH3 RAD17 UBA52 SIKE1 RB1CC1 MZF1 FAM13C FXYD5 ANGPTL6 LIMK2 HPGD AKAP19 PET100 MBNL3 FBXL12 ZNF420 FBXL18 TAF1D CELF4 ATAD5 PTN RPL41 PSMA3 CREM PSMB8 CCR5 UBA5 NUDT16 GRK4 MRPL20 PRDM16 LGALS4 SETD9 STAT1 KRTAP23-1 PRR13 SECISBP2 MPPE1 CCNT2 ZNF638 INPP4B RO60 SCCPDH RHOXF1 FRMD1 PNPLA4 RAI14 NUBP1 OSGEPL1 SLC7A10 EDN2 NDUFB4 SERBP1 TAF1L PRR15 SNX4 PSG6 MSH3 SPNS3 NDUFB3 ENY2 KRT15 SPRING1 KCTD7 PLD3 DPH5 GSS DAXX UAP1L1 JPH4 ATE1 COL25A1 ELOVL5 NTRK3 PORCN MS4A12 ITPKA EIF5AL1 RCAN1 CDC27 CABP1 CADM1 PPM1B CRK KIAA1586 UBXN6 ARHGAP20 OR7C2 NELL2 HNRNPD CYP27A1 PAM CDC123 RAMP1 BRAF MYL5 NCKAP1L IQSEC2 COMMD5 PCDHAC1 TMTC2 NKX2-5 GTF2A2 CUTC SGSM2 NLRP1 ZGLP1 CHPT1 CLEC5A ZNF300 BCOR OPCML MARF1 MRPS34 SLC4A11 CHN2 FOXR1 UQCRB FBXO28 RASA4 CASP12 UBA3 PSMB5 PGAP6 THAP10 NNAT CES4A CCDC25 KRTAP10-6 MICOS10 HRC RAP1GAP TRIP13 ZNF551 NDUFC1 ZNF480 ZNF273 HTR6 HERPUD1 DAD1 PCMT1 SERF1B PLTP PRKAA1 PDE7B APPL1 RASA1 OSCAR ZNF37A CXXC5 PRNP ZBED8L VMA12 PATL2 UCHL3 TIGD2 CYP4F8 OR7E24 NFYB FPR1 IFNL1 NMNAT3 CPQ ACYP1 MRGPRF PINX1 ACOT13 CYCS DRP2 GNB1 ADCY6 CAMTA2 CX3CR1 BOLA2 CERT1 MAF PVALB TMEM229B JHY PRAMEF15 CCDC124 DBI PDPN ANK1 ING1 URM1 PDE4D TRAPPC6B CYB561D1 DGKI DGKK IPMK RHAG PRR9 NSUN5 KIF2A ASIC3 PIM2 PHF23 MT1E OR9G1 GSTT1 CAMK2D IRAK2 TMEM38B DTWD1 MAD2L1BP TMEM243 ELOVL1 TLE6 SAP30L L3HYPDH RETREG1 PSMD2 ADSL TRIM33 CELF2 CSTPP1 ATP5PB AIFM3 RPE65 CSTB ANG PRSS3 P2RY10 RNF222 KLRC1 NOP58 TSPAN6 TARBP2 ADCYAP1 RPS24 PJA2 ZNF317 MOAP1 PIK3R1 UBAP2 SMAD5 FGD5 FITM1 FGD3 LY96 TP73 SIK3 RBM12 ARMCX3 IGFL3 FIRRM CACYBP PTPN1 TMEM52B NIPAL4 PPIAL4A ARHGAP25 CGRRF1 SRP14 PNLDC1 CENPH CASP8 IL31RA METTL17 SPAG4 FGFR1 HJV PRDM11 NDUFA6 MRPL16 GZMH LDB1 ITGA4 SRSF10 ANAPC16 ZSCAN22 MARCKSL1 ARHGEF19 CAMKK2 OR51G2 ATXN7L3 TRIM73 PRR19 HPR APOL3 TMEM41A RHOBTB1 PDE1B KLK15 UTP14A ENTPD8 ERMAP SNRPD3 C1QTNF3 SRSF3 AKAP7 NUP133 MYOM1 ZNF790 MRFAP1 DHX15 LAT OCEL1 CYB5D2 TPCN1 PPP2R5C PPP1R26 LRRC8C RNF115 IL12RB1 RIPOR2 AP2A1 VAMP4 NSMCE2 ZNF679 ERICH1 RTN4R DUSP10 ENPP2 CCDC120 CCDC80 ZNF780A HTR2B KREMEN2 ATP4B FBXL15 HRH1 FBXO48 MUC12 FKBP5 MAX MRPL58 FCRL2 TBC1D2B AFAP1L2 SATB2 WDR33 PWP1 MAVS PDCD10 ZDHHC8 NMD3 UFSP2 IL4I1 BOLL ZNF732 ADAM30 RUNX2 CRIP3 NT5DC1 LY6G5C ANKRD37 SERPINB1 ZNF12 HSCB CNTRL C6orf136 RNASE2 OST4 PPP1R9A CHMP3 CLDN4 PUS3 ABR GTF3A HES4 LTO1 NKAPD1 MAML1 ZRANB2 CPSF2 HECW1 SOX15 H2AC21 DEFB118 GRIN3A CERS4 CCRL2 PPIF LY6G5B SNRPA ATP5IF1 NME1 XPA TIGIT ARSA CDK12 CBLB ACBD4 SPRED3 BAG6 FOLR1 HMGN3 SRR PAPPA2 GNL1 FHIT RAPGEF1 MYL6 PDCD2L CFAP77 BACC1 ADGRA1 CASP1 SSX2 IFT27 EIF3M RBPJ ANO7 FABP4 BCL2L13 PPIG CD177 MPI RARA SLC45A1 TMED5 HOXA1 MAGEC2 PIGX KLRG1 ACP1 HMOX2 C11orf21 TMEM63A TEX19 ZCRB1 N4BP1 VPS11 USF3 LSM4 FXR1 ZNF331 TRMT5 LGALS14 NAPEPLD ZNF675 CD46 KATNA1 DCST1 AMDHD2 CSF3 SEC61G TRAPPC2L CCL25 MLLT1 DOCK9 TMEM74B NDUFS2 GPRIN1 CRYZL1 ANKFY1 ZNF584 NACA SERPINA9 ADAM22 DLC1 HROB MRPS18C SERPINF1 CEACAM4 PALM2AKAP2 HNRNPCL1 ARV1 C10orf120 LIMA1 PROX2 NDC80 AMY1B CHCHD2 ARID5A RUVBL1 UQCR11 GZMK LSM6 TRH MORF4L1 ECHDC1 ROBO2 FUT4 PATE3 ZBTB8A CCNK SP1 IGFBP5 POM121C CCL3L3 TMEM127 SAAL1 SLC18A1 GH1 PIGG KIR2DL1 ZNF528 MCUR1 TMEM131 MOG B3GNT8 FAM229B AGPAT2 TNNI2 SPATA31A1 IMPDH1 TREM2 VDAC3 ATRN MCPH1 MINPP1 KLHL5 VWA5A FAM185A CLEC4E NCAPH PLG NIT1 ITGA6 TNS1 PTGS2 LGALS8 EDF1 PTPRU MNAT1 EGFR RPS4Y2 APOC3 ST7L FIGNL1 GFI1B STRN4 LEAP2 EIF3C BRCA1 DYNC2LI1 TRPV4 S100A10 MPRIP IGSF6 CMC4 TTC23L LYPD8 ACOT7 HIRIP3 LARGE2 CSF2RA CCT6B AGFG2 SPATA46 MIS18BP1 MITD1 ANKRD63 CIRSR HYPK ATP8B2 TP53TG3B MPIG6B RAD51B COXFA4 MT2A NGLY1 PCLAF MAGEC1 GFPT1 MSRA SREK1IP1 CD276 KCNJ4 NARS2 JAZF1 TOMM6 PLEC CDC23 MS4A7 C10orf71 C5orf63 RACK1 CBX8 ACTL8 HIC1 RPL39L CACNB1 PHPT1 IYD MAS1 ZNG1A SSBP3 C11orf86 DDIAS NRL SENP7 POLR2K SPRR2D SOD1 DYNLL1 CFAP97 PCDHA2 IER5 SP110 CCNC LTK CYP11B1 PAIP2 KRTAP3-1 COX6C NDUFA9 FOXP4 PPP2R3C METTL1 COPS8 ZAN ATL2 ITGB1BP1 EIF5A2 FOXA1 TRPM6 SGO1 CIB4 GNPAT FARS2 KLK1 PUDP PPP1R12A MDM4 BAG1 ADD3 PSG4 FCAR TOMM5 LMTK1 JRK VPS37A MTRF1 SUMF2 CISD1 FABP5 SLC6A1 VCF2 BACE1 CRHR1 ZC3H10 RPS15A SREK1 EN1 IFIH1 MTRF1L ZBTB17 PDLIM1 MMP19 SH2B1 ZNF85 ERBB2 FBL JAKMIP3 SERINC5 TJP3 CREB3L4 C17orf100 NCOR2 POLR1D COMMD6 MDFIC ATRAID ADH5 PSMG1 SORBS2 ZNF394 ARHGEF5 MED15 ATP5F1C OLIG1 MRPL35 DLG1 ZNF747 JTB HACD2 PPIAL4G MIS18A PANK3 COX7C ARMCX5 HOXA10 PTPRS STAT4 CUEDC2 PSG5 SLC52A3 ANAPC13 ZNF365 PHF1 RPL35 RNF181 NPL CMTM4 RPL17 STYX CLC SMIM5 UCN SUCLG1 PHYH CSF2 GPR174 CARS1 GPR162 PDE4C MMP28 STK36 RBPMS SNRPE FYTTD1 TRPM7 CCDC34 BORA NSMCE3 RBM43 ALG8 TMEM267 SLC2A1 C21orf91 RLN3 MAP4K2 RPS6 ABHD11 TDRD12 BMP7 TNFRSF25 TRIM65 CD48 IMMT LDB3 PRRT4 KRTAP4-12 SPACA3 RPS25 TMEM119 ZNF678 ADAM21 NDUFA2 GOSR1 RWDD2B MED21 MAFA ATG3 EDNRA DSG4 ZBTB26 SCNN1D SLC24A5 CEBPG ODF2L CSNK2B PPIE DCAKD LSM3 ABI1 RNF32 TBKBP1 RP9 SOX30 OR9Q2 USE1 BTNL8 SUN2 PDYN CEP70 CDC40 ACCS DNAJC1 MBD1 PTBP3 SLC28A1 DNAJC18 ADGRG6 UQCRHL ATP1B3 CNBD2 ZNF226 RAD50 VWA8 RIC1 CYGB PRSS21 LILRB5 MRPS21 CD3D CCAR1 CHCHD7 MRPL22 DGKQ SH3YL1 TRA2A MBNL1 FKBP11 PLCD3 XRCC2 RGSL1 DIP2A MSX1 IL17D MRPL47 PNPLA2 NDUFAF1 ALDH3A2 PDGFB VEGFA ST3GAL3 GRM8 BKGD HAUS3 EFNA4 CUL4B UBE4A SPINT3 FAM20B COL3A1 NUTM2A MRPS15 TRMT10C TIPRL TBK1 SPAM1 TRIM37 RAD51C MRPS11 LIPA EEF1AKMT2 MEFV PPFIA3 TRIM10 XCL2 SSBP1 LSM14A SNX12 RCOR3 NUDT5 PAK1IP1 ZNF419 PMPCB ITGB3BP AHSA1 MRPL42 USP12 PA2G4 BLOC1S2 LCE1D PCCA STK17B NUDT1 ETS1 KCNE1 LENG8 TTC39A LAG3 MPP1 SNRPN POLR2B SHTN1 FBXW4 SLC26A6 MPC2 NELFCD ARLN RHOH CHCHD1 BTBD9 YY1AP1 PLAC8 CDH15 TK2 TXLNG IGIP TAX1BP1 SORT1 TEAD1 METTL3 COL9A1 SPOCD1 PTK7 ARHGEF28 UQCRC2 BAIAP2L2 NOX1 RGL3 KDM5A CMTM1 CLEC4F SH3RF2 TMSB10 RDH10 TOM1 TSTD1 RABL3 REV1 TSLIG2 EID2B CNPPD1 MAGT1 METTL23 SRPK3 SLC2A9 RMP64 ALX4 ZNF219 NFU1 SLC75A1 EXD2 ABHD8 NBN PSG3 CIB1 ACYP2 TMEM65 GLE1 HDC RIPOR1 RPRD2 SCO2 CPE FBXO25 BABAM1 DOCK8 CCDC32 OPRM1 SPACA7 AGTRAP LRRC3B IQCC COQ10A TMEM132A SERPINB7 ZNF669 GEMIN2 MRPS12 RBBP6 P2RY6 H2AC17 CELF5 RNF34 CD9 ZSCAN18 RPL36AL GNAS RSF1 PLK5 DDOST DCAF4 DYNLRB1 COG5 CELA1 GSTO1 TRIM7 PLEK2 SSUH2 SLC23A2 SLC16A2 TCTN1 ENSA BBIP1 POMP ZNF439 CCNA1 WRNIP1 DDX17 NXPE3 LAMP2 KCNJ11 TMEM208 LY9 KRTAP5-4 CAMLG NAF1 PRSS56 CCDC33 SUGP2 DCST2 MAP4 CD164 ARMCX1 USP46 ERMARD MOB1B PIRT UGDH PRRC1 AFTPH RIPK4 PFDN5 ZMYM5 CWC27 MAPKAPK5 SPCS3 TRIM34 NUP37 IFT22 ARHGEF25 CXCL12 SLC25A53 LGMN VPS72 CREBBP NBEA BOD1L2 MBOAT7 TRIML1 ZNF554 OR8B12 CDNF IQCN NR2C1 ZSWIM7 PYHIN1 CBR4 BMP2K MUC1 PHF14 GLI1 YAE1 TM4SF18 NOPCHAP1 OR4D10 TAGAP PLEKHG7 TRAFD1 SULT2B1 ARSK FUT7 PPP1CA HPS5 TSPAN9 ZNF548 IP6K2 MYH11 C8orf74 TOR1AIP1 PRICKLE3 SLC48A1 BUD31 MED8 FUT3 EAF1 PCGF2 TMEM31 ZFHX3 NAAA BRIX1 SPG7 OR10P1 PPARGC1B ATG16L1 CCDC83 UGCG ZGPAT TIGD7 MAPK1IP1L RAB4A TNR TMEM87B CCND1 BTN3A3 ACAA2 DDX55 SLC13A2 AGAP3 NDUFB11 CMTM3 GIN1 PNOC HILPDA E2F2 SMARCD3 PRR30 TIA1 COA5 PNPLA1 TRAF1 CSDE1 METTL22 EXOSC9 ST3GAL4 NMB ZNF44 TNFRSF17 IER3IP1 NRXN3 EXOC3L2 PCDHGA8 PBDC1 APEX1 ZNF324B RSPH9 XCR1 CEP15 CALHM2 MAP1LC3B PNPO MCUB TMCO4 SRSF7 CCDC157 SLC35B1 PGBD2 BBOF1 SVBP CTSC INCENP ARHGAP1 PHIP KLRD1 HGD SHISA6 GATA3 CPSF3 HSD17B8 H1-7 TCEA1 HLA-C GPR25 DUX4 RLN2 FAM13A ZNF132 PREPL PTPRA MYO15A AIM2 NOP16 CFAP251 ATP5MG CHRNE HAUS1 CNKSR3 EXOC1 FKBP7 MRGPRX3 ZNF682 HADH CHORDC1 EMP1 TPRKB SACK1A SLC25A17 YTHDF2 PCK2 PABIR2 MXRA7 CHRNG ABHD14B THAP2 MAPK14 MAD2L2 PNKD CD34 DNAJA3 ERLEC1 TAB1 MFAP3 PDE9A ZNF69 CD1E GOLGA8A RASSF5 CRIP1 SYNRG COL4A1 PINLYP PLAAT5 MFF OLA1 IRX4 H3C11 COL13A1 SLC37A4 CATIP NDUFAF3 HBG1 PARD6B SF3B6 KCNMB3 PFKFB3 SLC46A3 NME7 FAHD1 PRRC2C NAP1L1 IFI44 CAMK1D ZNF385A H4C5 QTGAL AANAT TTC24 CYLD HMGCR CISD3 COA3 LRRC39 SOHLH1 SHOX DDX59 C1QBP DPP4 OMA1 TSSK4 WRAP73 RPL4 UBE2K MAP6 KIF4B AQP12A CMAS GSX2 RPGRIP1L IL11RA DUOXA1 FH MAPKAP1 CDK7 LCOR ATP2B4 ALAD DCAF13 CAST G3BP2 CDIP1 MTMR9 IFT57 RNASEH2A ZDHHC20 GYG1 EXOSC6 MBD3L4 FAM3B RARB FAM194C SLC16A6 FBXO9 PHF10 WNT2B SENP6 DHPS RAB11A METTL15 TNK1 RPL23A DMXL1 TDRD10 MGAT5B CNGA2 MUC4 FOXF2 SGCA FCGR2B SAP18 SOCS7 PDGFA CLIC2 PAAF1 VPS13B CNPY2 PRDM1 GPR171 PLEKHH3 FAM133A LMX1B TBC1D14 CD44 BUB3 MAGOHB FGFR3 RNPC3 ABHD17B OTUD5 PLEKHG4B
Column: pone.0150628.s002.xlsx-High_Exposure_Group_DE_mRNAs-GeneSymbol
Caption: (with 1084↑ & 1571↓) were differentially expressed between high MWCNT exposure and non-exposed group (**S1 File**)  Differentially regulated ncRNA and mRNA profiles in the high exposure group.The differentially up and down-regulated mRNA, lncRNA and miRNAs in the whole blood of workers from the high exposure group.(XLSX)  Click here for additional data file

Paper: PMC4773015 (part 1 of 2)
